Source: Rummagene, which extracts columns of genes from supplementary tables. Genes are given as human symbols even where the study used another organism, and not in the table's order.

Genes (22): IFNG, MAFB, IRF1, AIF1, ITGA4, SUSD3, IRF2, ITGB7, IRF3, IRF5, PDCD1LG2, IRF4, CD79B, CD274, CXCR6, ITGAM, HGF, IRF8, CD3E, PDCD1, CD8A, CD4
Column: 401_2024_2719_MOESM1_ESM.pdf-11-Unnamed_2

Genes (56): P2RY12, SPATA2, OSCAR, ZMIZ1, CORO2B, TBC1D24, ANKRD11, RPA3, JAK1, PSMG2, IL15RA, CCL3, TJAP1, MYT1, CYFIP1, RAPGEF3, NCK1, TP53BP1, HNRNPR, CARS1, PDE9A, LSP1, WIPF1, ITGB7, HIVEP2, PDCD1LG2, GREB1L, TRIM2, RCN3, KCTD1, MX1, GPR21, GARNL3, PLEKHG3, PKNOX2, XRCC4, THRA, SLC26A5, NAA60, UBE2L6, DAGLA, MICAL3, ADD1, ARHGDIB, MYO18A, KSR1, PAK4, LCP1, TNK2, SOD3, NCOR2, APBB1IP, CAB39L, CFAP144, LHFPL2, IP6K3
Column: 401_2024_2719_MOESM2_ESM.xlsx-Supplementary_table_2a-Unnamed_2

Genes (31): SPATA2, ANKRD11, NCOR2, CCL3, HCK, SYK, RPA3, OSCAR, RCN3, UBE2L6, IL15RA, ZMIZ1, ITGB7, LCP1, MICAL3, KSR1, TNK2, DAGLA, MX1, KCTD1, CFAP144, PAK4, SOD3, AIF1, APBB1IP, TBC1D24, PDCD1LG2, GREB1L, NAA60, P2RY12, CORO2B
Column: 401_2024_2719_MOESM2_ESM.xlsx-Supplementary_table_2b-Unnamed_0

Genes (23): ZMIZ1, LCP1, NCOR2, UBE2L6, RCN3, CFAP144, KCTD1, SYK, MX1, AIF1, TBC1D24, APBB1IP, MICAL3, SPATA2, SOD3, ANKRD11, DAGLA, GREB1L, HCK, IL15RA, KSR1, CORO2B, PAK4
Column: 401_2024_2719_MOESM2_ESM.xlsx-Supplementary_table_4-Unnamed_8

Genes (1081): UBB, ORC6, TRNAU1AP, MT2A, SMC2, CENPS, ANAPC11, PRELID1, COX6B1, FAM111A, SSNA1, GZMB, SHMT1, SSRP1, H4C3, ZWINT, ELOB, MCM4, BLM, RBM17, PSMB3, SRP9, TK1, GPAA1, LSM4, IFI27L1, KPNA2, ARPC1B, VDAC1, KIF2A, PSMB2, NDUFS3, RBBP7, TMPO, JPT1, CORO1A, GTF2A2, MIS18BP1, CEP128, PPM1G, KATNAL1, NDUFA2, CCT5, KIF22, POLA1, FANCG, TUBA4A, RYR2, HNRNPA2B1, LRR1, HCFC1R1, SF3B5, PARPBP, CTPS1, POLR2L, CDCA7L, TPR, GGH, USP1, PFN1, RAC2, ARPC3, COX17, SOD1, MYO7A, NDUFS8, MCM3, LAG3, H2BC9, H2AC20, NUCB2, UBE2I, SRP14, OLA1, CHAF1A, YWHAQ, MZT2B, HIRIP3, ELAVL1, CDCA4, TRIP13, MCM7, CEP192, POLR3K, ACOT7, UQCRH, CACYBP, ATP5MK, RNASEH2B, PRPF38A, PSMB1, ESCO2, MTFR2, NDUFA1, RAD51, SPDL1, TWF2, BUB1B, UQCR10, GTF3C5, DYNLL1, ETFB, PPA1, GPI, RBL1, TIPIN, PSMB5, PRDX1, ILK, VRK1, RCC1, TIMM8B, ELOC, PRPF40A, TAF15, SEC61B, INCENP, SUMO1, PYCARD, PABPN1, TACC3, KPNB1, MASTL, ITM2C, SUMO2, EIF4H, HNRNPD, PTGES3, ACP1, SARNP, EIF3A, COMMD4, IFI27L2, NDUFB3, POP7, PAICS, H2AC14, NCAPH2, PARVB, IFI16, NDUFB6, TOPBP1, CCL4L2, SPTSSA, H1-4, RMI2, CALM3, DIAPH3, BOLA3, NELFE, CDKN2C, CENPH, H2AC13, SUPT16H, SCMH1, TMEM258, CDC27, PSMB8, NEIL3, ARL6IP1, ARPC4, HMGB1, HPRT1, KNL1, SMS, HNRNPU, CAP1, PCBP1, MAD2L1, NABP2, CIT, ASPM, MYL6, RNASEH2A, LMNB1, TAP1, GMPS, SIVA1, ZNF706, HMGXB4, SPC25, LMCD1, ARPC2, CENPN, AP1M1, CAPZA1, PDAP1, KIF2C, ACAT2, PRDX3, NDUFC2, DCAF7, HLA-DMA, NUP37, GSTP1, RRM2, ATP5IF1, MCUR1, AP1S1, ENSA, PSMB9, CDT1, PCNA, ICMT, EMC9, LSM5, RBX1, NDUFV2, COX5A, DBF4, RPA3, NUF2, DONSON, CLSPN, CCL3, FEN1, CHD4, SAE1, BRCA2, HLA-DMB, KIF18A, HLA-DQA1, SNRPD3, GTSE1, RFC2, CPAP, SNRPC, HLA-DPA1, RPS27L, ANXA2, GAPDH, EBP, CHAF1B, MYCBP, CDC123, PPP4C, LIG1, TMEM107, MAGOH, BUB1, STOML2, BARD1, NUP107, PCMT1, PSMA3, BUB3, SNRPA, RAB1B, RAD54L, HINT2, CCNF, CHCHD2, POLE2, TPGS2, LRRC45, CEP152, CIAO2A, TUBA1B, BST2, EIF4EBP1, DNAJC8, PSMA2, NDUFA11, SLC29A1, NCAPD2, TNFRSF9, FUT8, GSTO1, SF3B2, DEK, WDR5, STMP1, PSMB10, CDC45, AIP, ATP5PO, AP2S1, SNRPD1, IFI6, RFWD3, RBM8A, DCTN3, KIF23, VBP1, LMNB2, MED30, PBK, YIF1B, TMEM109, DPM2, DNPH1, PMVK, HSP90AA1, LAMTOR2, SMC4, ARPC5L, SMARCB1, SRRM1, RAD51AP1, PARK7, UBE2T, SMC3, SEPTIN7, SNRNP40, UQCRC1, HMMR, PIMREG, CCNE2, CDCA8, ARL3, UNG, SNX5, UHRF1, CENPK, PSMD1, EID1, KIF18B, PCBP2, RHOA, EIF4E, RER1, HAUS1, UBA2, SPC24, NDUFB1, CEP15, NDC80, WWOX, PRPS2, MRPL27, TIMM17A, KNSTRN, CRIP1, PRKDC, PXMP2, TPM3, CALM2, HMGB3, CBX3, PSMD13, ACTL6A, CKAP2L, U2AF1, DDX39A, NCAPG2, MTHFD2, APOBEC3B, HDGF, PSIP1, ENY2, PLK4, CDCA5, DNMT1, PPDPF, CENPF, CCNA2, CDK2, GINS2, ANXA5, RAN, SLBP, MPHOSPH9, NDUFAF3, HINT1, ATAD5, PPIG, SNRPA1, SPAG5, H3C2, MT1E, EWSR1, POLQ, DCTPP1, XRCC5, GUSB, ELP5, ODC1, ECT2, HAUS4, SLC25A3, TMBIM6, CCDC34, PSRC1, ANP32A, CKLF, KCNQ5, PSMG2, ODF2, MYL6B, ATP5MC1, BSG, HNRNPR, TRIM28, SUZ12, CDK4, PTMS, FANCD2, PDS5B, ZGRF1, MRPS11, VPS25, TPI1, HLA-DRA, FABP5, POLA2, APOBEC3G, NOP56, MZT2A, DDX11, ITGAE, SNX1, MYBL2, RECQL, PSMA7, COA3, PA2G4, TMUB1, MDH1, SRSF1, LBR, HNRNPF, CXCL13, SPATS2L, IMPDH2, POLR2E, NUDT5, MEA1, HSPE1, TOX2, ROMO1, CDC6, AKR7A2, AKR1B1, E2F1, SFXN1, MLH1, PBRM1, CTLA4, UBE2E3, TOX, TCERG1, CMC2, VPS29, ACYP1, HLA-DPB1, ASF1B, CENPO, CCDC18, PSME2, RANGAP1, GTF3C6, DHX15, SERBP1, FAF1, SKA2, TMEM18, HNRNPA0, NENF, TYMS, THOC3, FKBP1A, ACTN4, PGAM1, MPDU1, FIGNL1, TMEM70, MRPL12, ANAPC15, CENPQ, MICOS10, ERH, ZNF207, H1-2, MCM5, COTL1, CKAP5, DCPS, KIF14, PAFAH1B3, NNT, ATP5MC3, RTRAF, SFPQ, C12orf75, DERA, EIF1AX, DLGAP5, BCL2L12, EED, CYB5B, PHPT1, NDUFA13, LSM6, STAG1, CISD2, SLC25A5, ILF2, H2AZ1, BLOC1S1, LRRC59, CTSB, ARHGAP11A, CD8B, PSMA4, CENPU, CNPY3, MCM6, PRR11, BANF1, FN3KRP, OXCT1, SUV39H1, WDHD1, PSMA1, PPIH, LGALS1, CDCA2, CALR, PGK1, C21orf58, DHFR, DDX39B, CEP57L1, AURKB, RPL39L, MIS18A, SUCLG1, MRPL37, CKS2, PLGRKT, CYB5A, IAH1, PCNT, HLA-DQB1, MRPL11, CDK1, ILF3, CBX5, MRPL13, ATP5F1B, LAP3, PSMB6, HMGA1, ELOVL1, SUMO3, PARVG, HLA-DRB5, TTF2, HSPA8, XRCC6, CHEK1, ATP5F1C, RPL26L1, CARHSP1, PHB1, TMEM167A, KIR2DL4, KGD4, SERF2, MRPS16, APOBEC3C, PSMA6, XPO1, RBBP4, DYNC2I2, ATP5MG, PAQR4, NDUFB10, DCXR, PRIM1, SNRNP25, SRSF10, DCTN2, PDLIM7, HACD3, MAT2A, GALM, CDC7, WARS1, GGCT, NCAPH, EIF5A, MRPS14, E2F8, ANP32B, FOXM1, CDCA3, PSMC2, H2AZ2, DNAJC9, VMA21, HJURP, HDAC2, PSMD4, ACAA2, MPC2, NTAN1, ALYREF, HSD17B10, MAPRE1, LSM7, TXNDC17, PDCD5, PCLAF, PPIA, PLAAT3, COX6C, ID3, TPRKB, DDB2, AHI1, CLTA, EIF2S2, MCRIP1, ZCRB1, FAM111B, CNTRL, COX8A, AKR1A1, PSMG1, SLF1, MRPL51, CYCS, CD63, MSH2, DEPDC1, MAD2L2, VCAM1, CLEC2D, SHCBP1, PIN1, IDH2, NDUFB2, RAB8A, IFT25, CENPP, CHCHD1, HAUS8, RCC2, CTSW, ZWILCH, RFC3, TIMELESS, P4HB, FIBP, TEDC1, HNRNPK, PSMA5, NUDCD2, SCLT1, RBBP8, BRCA1, SLC2A8, BIRC5, CEP57, CCNB1, DTL, POLR2J, TUBB, TOP2A, MCM2, BAZ1B, ACTB, EXO1, PLP2, EIF4A1, MRPL28, CENPE, CASP3, TMX1, GMNN, SMCO4, PDCD1, CCT8, PKMYT1, HMGN3, WDR1, PHGDH, PLK1, ARHGAP19, IRAG2, MSH6, HNRNPA3, ARHGDIA, NEK2, ZDHHC12, RAD51C, ACD, NHP2, TMEM14A, CENPW, CTNNAL1, CSNK2B, ITGB1BP1, FANCL, DGKH, SUB1, H3C4, CD38, RBMX, CDK5RAP2, RFC1, RPL22L1, TOMM5, TESC, TMEM14C, TRA2B, H2AC11, TMSB4X, GNG5, HMGN1, CCT3, TIMM23, PPIB, MAZ, PARP2, CDKN2A, PMF1, POP4, YBX1, NUCKS1, DYNLT2B, IER3IP1, HNRNPAB, TROAP, RFC4, HP1BP3, MTHFD1, COXFA4, STIL, NDUFA7, SLC25A11, TEX30, PPP1CC, SGO2, LY6E, TCF19, POLR2K, DEPDC1B, NDUFB11, NDUFB4, SNRPB, GET3, FANCA, ENTPD1, PRDX5, EXOSC9, AURKAIP1, RRM1, NOP10, VDAC3, MND1, NDUFAB1, CEP78, PRIM2, PPIF, MRPL17, HSP90B1, DSN1, H3-3A, FDPS, FIRRM, UBL5, APOBEC3H, CLN6, GSTM1, GBP1, UBE2S, ATP1B3, UBE2N, HIGD1A, UQCC2, NPM1, MPST, MMS22L, CENPL, MAP4K1, ANP32E, CNIH4, SEM1, OIP5, HSBP1, SLC1A5, ATP5MC2, ITM2A, RRP7A, ACTG1, RAB5IF, CSRP1, MANF, SH3BGRL3, CENPX, PSMD14, MPC1, COX6A1, HAT1, KNTC1, GEN1, CENPM, UBE2A, H1-5, DTYMK, LSM2, KHDRBS1, TIMM10, SRSF2, CDCA7, POLR2H, SDF2L1, H1-3, ARHGEF39, SEC11A, STMN1, LDHA, SNRPG, AURKA, PSMD8, PKM, RFC5, FBXO5, NUSAP1, PDIA6, ATAD2, MELK, RACGAP1, SHMT2, CAPZB, ATP5PF, BUD31, ENO1, NSD2, PRDX2, LUC7L2, TXN2, AHCY, UQCRFS1, ARF5, AIF1, HELLS, PTTG1, DNAJC15, CD59, NELFCD, SMC1A, RAC1, PHF19, KATNBL1, YWHAE, ATP5MF, HPF1, CKS1B, TUBG1, FKBP3, NUCLEOLIN, NME1, DAZAP1, HSP90AB1, POLR2G, POLD1, VOPP1, WDR76, MCM10, SPCS2, NCAPD3, CD8A, YWHAH, EZH2, NCAPG, FANCI, HMGN2, TFDP1, TIPRL, HADH, SLC1A4, PPP1CA, UBE2C, AP3S1, CCNB2, CCT6A, SQLE, CD74, CSE1L, POC1A, DSCC1, EIF4A3, SRSF4, MZT1, TMEM106C, ITGB3BP, SASS6, CCT4, ANLN, COX7A2, NDUFA6, COX20, KIFC1, TTK, PSMC1, LSM3, CCT7, RTN3, YEATS4, FUBP1, PUF60, IMMT, CDK2AP2, COX7B, POLD3, DDOST, PRC1, PTMA, TXN, RHEB, RAB11A, MIF, PRDX6, KIF4A, SF3B4, UQCRQ, SAC3D1, MXD3, LSP1, TUBA1C, SNRPF, CFL1, NKG7, NDC1, MOB1A, RBPJ, HDAC1, RAB27A, NASP, MGME1, NRM, THRAP3, SF3A2, NEDD8, UBR7, REEP4, DUSP23, SELENOH, EEF1E1, DBI, POMP, NUDT21, HAVCR2, IFNG, SH2D1A, EXOSC3, SCCPDH, KIF20A, NDUFS6, ADRM1, NUDC, PSMD7, LAGE3, NFATC2IP, MAGOHB, HNRNPM, FUNDC2, SGO1, MKI67, RALY, NDUFA12, TRAPPC1, ETFA, MACROH2A1, POLD2, SUV39H2, NDUFA9, TALDO1, GLO1, SNRPE, SKA3, NME2, SET, C11orf98, RANBP1, PPP2CA, WDR54, SIRPG, H2AX, VIM, RAB11B, PFKL, AP1S2, HLA-DRB1, TMEM160, SRPK1, STIP1, RAD21, MCMBP, HLTF, RPA1, BACC1, TCP1, TPX2, UCHL5, NONO, RUVBL2, PHF5A, BRIP1, COPS3, HMGB2, TMEM14B, CENPA, TUBB4B, UBE2L3, CCDC167, CEP55, PSMB7, KIF15, CDKN3, ATP5PB, LCP1, GDI2, H2AC17, FANCB, GZMA, CKAP2, SLIRP, HNRNPC, ATP5MJ, CDC20, RSRC1, MRPL52, PARP1, CLIC1, PSMC3, SLC43A3, PTPN7, DUT, SSR3, HNRNPA1, NDUFS7, SACK1D, PSMD2, CDC25B, ACTR3, SRSF3, SKA1, NUDT1, CEP43, ARPC5, HSPD1, GLRX3, EXOSC8, BLVRA, RBM42, APOLD1, LYST, NUTF2, CYC1, MTCH2, SYNCRIP, SRI, KIF11, ARL6IP6, ANKRD35, CBX1, FAM3C, PTBP1, RNPS1, RAD23A, NAA38, COPE, MMADHC, CAMK1, KIF20B, CIP2A, PRPSAP1, CD151, RNASEH2C, DUSP4, ZNF367, RDX, XRCC1, NAP1L1, ATP5F1A, CCT2, TPM4
Column: 401_2024_2719_MOESM2_ESM.xlsx-Supplementary_table_5-Unnamed_0

Genes (185): ITGA2, TMSB10, NR2F2, MAP3K20, SOCS5, SRF, PLAUR, TBX3, GPR176, FOSL1, SMURF2, ENG, PPP4R1, HSPA5, TGM2, FGF2, ECE1, TPM2, PDLIM7, LAMC1, ERRFI1, NOTCH2, DOCK5, IFI6, FERMT3, EREG, PMAIP1, FEZ2, CNN2, SPIN1, PTX3, CITED2, FSTL3, LMO7, COL1A1, PSME1, NRP1, MYH9, PODXL, FLNB, NR3C1, SLC38A2, SIPA1L3, OAS2, CYLD, C12orf75, ATP2B1, CSF1, RBCK1, HEG1, FAM20C, ADAM19, DRAP1, SP100, RND3, SPDL1, COL12A1, EMILIN1, SHISA5, ITGB1, ISG15, ODF2, TFE3, AMIGO2, E2F7, PAPPA2, TNIP1, DKK3, ARL4C, QSOX1, ANPEP, VASP, GALNT10, AXL, HDGF, LAMB3, KLF10, NET1, KRT81, NCEH1, POSTN, TOX2, IGFN1, JUN, HMGA1, DKK1, EHBP1L1, FCF1, NPTX1, FTSJ3, TPM4, STC2, ITGBL1, EPAS1, MMP2, ELL2, SPATS2L, CAV1, ERAP2, TAP1, ASPH, BCAT1, ELK3, CRIM1, CXCL8, CD151, UAP1, SERPINE1, MYL6, COL6A2, MAP4K4, VEGFA, PLK2, SMAD3, PLCB3, FLNC, UBE2E3, MYLK, LTBP1, COL5A1, IL1B, SDC4, RTN4, OSMR, THSD4, IRS1, EDIL3, PDLIM5, SCG2, ITGA5, BCAR3, COL6A1, CDH13, FUT8, TGFBR2, PLOD2, RASA3, LOXL2, GNAI2, IGFBP3, ANKRD13A, PML, GAS6, ITGA11, ANTXR2, THBS1, EPHA2, FBN2, IL6ST, COL1A2, NFKBIA, SPOCK1, SEC24D, COL5A2, EXT1, LOX, LASP1, SLC16A1, KANK2, SYDE1, NIBAN2, SERPINB7, NECTIN2, PARP3, RASA1, NNMT, PLIN3, OXSR1, PXDN, FBN1, PVR, RAPH1, PNPLA2, EFHD2, AJUBA, MT2A, NFE2L3, TRAM2, SRGN, TOR1B, CCN1, TPM1, WNT5A, MCFD2, LAMB2
Column: 401_2024_2719_MOESM2_ESM.xlsx-Supplementary_table_5-Supplementary_table_5_GSVA_gene_signatures

Genes (16): TPM1, VGLL3, CCDC80, STC2, VEGFC, COL5A1, DKK3, ITGA5, IL6, PDGFC, PODXL, HRH1, CRIM1, LOX, SERPINE1, BDNF
Column: 401_2024_2719_MOESM2_ESM.xlsx-Supplementary_table_5-Unnamed_2

Genes (106): PRSS23, NALF1, FBLIM1, FAM20C, IL1B, NMNAT2, LOXL2, S100A2, INHBA, SPOCK1, STRA6, NRG1, FLNB, VIT, ABCC3, CCDC9B, TPBG, SYNPO, SYT1, PODXL, COL12A1, SLC14A1, SLFN11, STC2, DOCK5, GFRA1, CD163L1, ROBO4, MT1E, CLMP, FZD2, EFNB2, ITGA2, AKR1C3, SLC16A2, SLC12A8, TLR4, LDOC1, CARD10, HRH1, F2RL2, NRP1, GPR176, IGFBP6, SLIT2, GAS6, CDH13, COL5A1, ITGA3, SPOCD1, FOXF1, PDGFRB, KCNMA1, IL31RA, LAMB3, IL11, COL13A1, SMAGP, DPYD, JUN, THSD4, GATA3, ID1, RAB27B, ANXA1, STX1A, SACK1G, ERRFI1, AXL, NGEF, ARL4C, VEGFC, TWIST2, DKK1, NTN4, BMAL2, BMERB1, MPP4, ANTXR2, KCNN4, CCN1, PLAUR, BMP2, SLC2A1, PTX3, C12orf75, TNFRSF12A, CAV1, CLCF1, GLIPR1, TOX2, PRDM1, FAM171A1, SPRED3, STAC, VIPR1, PXDN, SDK1, PAPPA, MT2A, PKIA, TPM1, NEGR1, FOSL1, FJX1, TLE4
Column: 401_2024_2719_MOESM2_ESM.xlsx-Supplementary_table_5-Unnamed_3

Genes (45): NRP1, ZEB1, CDH13, FGF2, TNFRSF11B, PODXL, COL13A1, ITGA2, CRIM1, KCNMA1, DPYD, FOXD1, TPBG, HEG1, TCF4, HS3ST3A1, LOXL2, THBS1, SLIT2, FZD2, ITGA3, CDK14, EGFR, ADAM12, TPM1, EFEMP1, CRISPLD2, SLC22A4, FST, BIRC3, F2RL1, NUAK1, MYOF, AXL, OSMR, FLNB, NTM, SYNJ2, CCN1, AMOTL2, TRAM2, TLE4, S100A2, WNT5A, PDGFC
Column: 401_2024_2719_MOESM2_ESM.xlsx-Supplementary_table_5-Unnamed_4

Genes (48): MYO1D, STX7, CEACAM1, ADCY2, NR4A3, IRF4, CAPN3, SIRPA, RAB27A, SLC45A2, PIR, PMEL, BIRC7, DAPK1, CDH1, RRAGD, CDK5R1, HPS4, IVNS1ABP, SEMA6A, GYG2, RHOQ, INPP4B, RGS20, OCA2, MLANA, GPM6B, C21orf91, TNFRSF14, PLXNC1, KAZN, GPR143, APOE, ACP5, DCT, PHACTR1, TRPM1, GALNT3, GPRC5B, RAB38, ASAH1, GNPTAB, MITF, FAM174B, CDK2, ST3GAL6, MBP, MICAL1
Column: 401_2024_2719_MOESM2_ESM.xlsx-Supplementary_table_5-Unnamed_5

Genes (25): CDH5, THY1, SOX17, VEGFA, RHOB, BGN, PLPP3, NRP1, PLAU, EDN1, ID1, EMCN, COL3A1, PROK2, PRRX2, BMP4, TGFB2, DLL4, CCN1, ROBO4, ANPEP, THBS1, KDR, VEGFC, SOX18
Column: 401_2024_2719_MOESM2_ESM.xlsx-Supplementary_table_5-Unnamed_6

Genes (32): NCAPG, COL11A1, BGN, VCAN, COL10A1, LRRC15, GREM1, LOXL2, BCAT1, FAP, TNFAIP6, INHBA, MMP11, COL5A2, SULF1, SLC16A3, CDH11, COL6A3, KIF2C, NID2, ADAM12, AURKA, RRM2, NUAK1, DTL, FN1, CKS2, COL5A1, COL6A2, CENPF, COL3A1, EPYC
Column: 401_2024_2719_MOESM2_ESM.xlsx-Supplementary_table_5-Unnamed_7

Genes (285): BRSK1, AQP9, DEFA3, CSAG3, NOTCH2NLA, ASS1, U2AF1, TCAF1, CDR2L, KLF5, CXCL1, TUBA1C, NPIPA8, POLR2J2, L1CAM, ADAM19, G0S2, PTGS2, EGR1, HNRNPA1L2, GOLGA8Q, ARHGDIA, POM121C, GATAD2B, ZNF536, NBPF19, ADAMTS9, CDK11B, PAGE2B, TDRD12, SPHK1, SYTL5, RUMY4, RPL21, S100A2, GEM, FGFR4, GDNF, CKMT1A, POLR2J, GPC3, PPBP, MAGEA10, RAC2, CAVIN1, NBPF10, UPK3BL1, BCL9L, TBC1D3L, CNOT3, CBX2, PMEPA1, NFASC, EGR3, LCN2, SLX1A, STC2, POM121, LIMS4, BOLA2-SMG1P6, NPIPB11, CTAG2, CXCL5, RUMY3, SRGAP2B, COL9A3, SLC6A6, CBS, OPRD1, COL1A2, NACAD, CRABP2, TUBB2B, RPL18A, LOXL2, MAGEA1, RPS27, COL6A2, ZNF674, RGPD2, SV2A, IL11, NGFR, SP2, ANPEP, ALAS2, RASA4B, SH3PXD2B, CSAG2, CCZ1B, SMN1, SLC35F2, CTAG1A, KDM6B, IKBKG, TUBB3, SPDYE16, TPTE, GTF2IRD2B, DEFA1, CLIP2, PAGE5, CHST7, SPDYE2B, SP140L, GATD3, FAM156B, PRR12, TRABD2A, NBPF9, CEP131, RPL7, SLC17A9, JAG1, COL5A2, DLGAP4, SULT1A4, NOMO2, NPIPA5, SPDYE1, PRKACA, GOLGA8O, CD248, ZNG1E, ZSWIM9, CXCR5, BOLA2, TUBG2, RPL17, STRA6, BGN, LOX, TTYH3, SPDYE5, COL4A2, SKI, SRGAP2C, IGFBP5, FOSL2, EHD3, NPIPA1, NDRG1, CAMK2N1, POTEJ, TNC, SPRED3, SNAI1, NBPF20, EPHA1, MAGEA4, ZBTB7A, HBQ1, LAT, CHST1, SETSIP, SERPINE1, NOTCH3, CCL2, CADM1, ATN1, AHDC1, TBC1D3K, ABLIM3, NT5E, TGFA, TGFB1, LRRC37A, BICRA, UBE2S, SEZ6L2, POTEF, CXCL8, SPDYE2, LOC102724594, COL7A1, CNN2, PDLIM1, ITGA5, TBC1D3F, RASA4, NUDT4B, RUMY2, HBA1, ADAMTS7, TMT1B, LSM12, HBZ, SOX9, SRGAP2, ATAD3A, MAPK8IP2, IGF2BP1, GTF2H2C, MME, COL5A3, COL5A1, RPS26, ADAMTS4, MAST3, DOCK6, COL12A1, SERF1A, DACT3, RPL36A, ANP32B, TBC1D3D, MMP1, CRIM1, COL27A1, BCL3, KLF7, CHERP, HOXB5, CKB, RGS16, TUBB2A, NRXN2, THBS1, S100A3, CRLF1, NOMO3, PCSK6, EHD2, SLC4A3, ADGRB1, NTSR1, NBPF12, RGS2, RPSA, LRRC37A3, GNB5, ATAD3C, ECE1, PCNX2, POLR2J3, SLC2A14, ZNF469, SLX1B, CDK11A, NLGN2, TBC1D3E, F8A3, TMEM158, TLE3, XAGE1A, MAGEA2B, NEFL, APLN, ARHGAP23, SETD1B, RUMY1, TBC1D3H, NBPF11, NRGN, PTGES, RGPD8, NPIPB6, NFIC, MIDN, TP53I11, IGFBP4, COL6A1, BRD4, RGPD6, NPIPB2, NR4A2, USP36, OLFML2A, PRR11, ANGPTL4, PWP2, S100A4, FOSL1, PER2, NCOR2, ANKRD36B, HNRNPA1L3, CCL13, HSPA1A, RGPD3, NBPF14, XAGE1B, JUNB, CLIP3, SPDYE6
Column: 401_2024_2719_MOESM2_ESM.xlsx-Supplementary_table_5-Unnamed_8

Genes (100): VGLL4, FOXC1, KDM1A, MYBL2, SSRP1, TCF7L1, MYC, SAP30, ELF5, VGLL1, ILF2, YBX1, MDFI, E2F3, CREB3L2, HMGB3, SOX4, RUNX3, ZIC1, SOX11, E2F8, KLF5, FOXM1, PAX6, NMI, HDAC2, SOX9, MYBL1, NSD2, DR1, TBX19, WWTR1, TBPL1, SRF, E2F1, YEATS2, PLAGL2, SMARCA4, KLF11, IRF1, HIF1A, POLR1E, ID4, TFDP1, SPIB, ELF4, NFIL3, GATAD2A, NFIB, TRIP13, LMO4, PNRC1, TGIF2, GTF2H4, TEAD4, FOXG1, HMGB2, SIX3, ATF4, STAT1, EZH2, NFE2L3, CBFB, GTF3C2, TFCP2L1, ETV6, RELB, NFKBIE, EED, HSF1, HTATIP2, FOXK2, BCL11B, MLXIP, ETV7, TLE1, EN1, GATA6, TAF2, DEK, CALR, MED8, HMGA1, SUPT5H, ILF3, CEBPB, WDHD1, MAFG, TFAP2C, RBL1, SOX10, MSL3, TFDP2, MYBBP1A, HIVEP1, TCF20, CEBPG, ZBTB5, DMRT1, BCL11A
Column: 401_2024_2719_MOESM2_ESM.xlsx-Supplementary_table_5-Unnamed_9

Genes (18): LAG3, HLA-DRB1, HLA-E, CD27, CXCR6, IDO1, CD8A, CCL5, PDCD1LG2, NKG7, STAT1, TIGIT, PSMB10, CXCL9, HLA-DQA1, CD276, CD274, CMKLR1
Column: 401_2024_2719_MOESM2_ESM.xlsx-Supplementary_table_5-Unnamed_10

Genes (39): KIFC1, FOLR1, TNFRSF21, WWTR1, IMPA2, ST8SIA1, CCKAR, EN1, CDH3, VGLL1, CP, CHST3, COL9A3, CENPN, TRIM29, MCM5, PTX3, EGFL6, BCL11A, HOXA9, GDF5, PRKX, KRT16, DLX5, KCNK5, TTLL4, LDHB, CENPF, MCM10, MMP7, CXCL9, RARRES1, SCRG1, TMSB15A, SFRP1, VSNL1, PRAME, ART3, EGFR
Column: 401_2024_2719_MOESM2_ESM.xlsx-Supplementary_table_5-Unnamed_11

Genes (38): DKK1, TPM1, HEBP2, TUBB2A, FTH1, MYL12A, RAB32, UGCG, ANXA2, PSAT1, NUPR1, ASNS, PCLO, TNFRSF12A, G6PD, KCNG1, FLNA, SLC1A5, CDC42EP1, SLC3A2, TXNRD1, SLC7A5, PHGDH, TPM4, MGST1, FTL, PYCR1, TMSB4X, THBS1, MTHFD2, EFEMP1, CCN1, ACTB, AKR1B1, HMOX1, TRIB3, MARCKS, MT1X
Column: 401_2024_2719_MOESM2_ESM.xlsx-Supplementary_table_5-Unnamed_12

Genes (51): RFC3, NUSAP1, CDC20, CCNB2, CDC6, CCNB1, HJURP, ESCO2, GMNN, AURKB, TPX2, MKI67, RRM2, HMMR, TOP2A, CENPA, CDC25A, SACK1D, UBE2C, MYBL2, CCNA2, CDKN3, CCNF, MCM4, PLK1, MAD2L1, BUB1, NUF2, ATAD2, MCM6, MCM2, KIF11, TACC3, PRC1, CDK1, KIF4A, CDC45, BUB1B, BIRC5, KIF20B, BRCA1, E2F1, KIF23, ARHGEF39, CENPE, CCNE2, CCNE1, MCM5, GTSE1, RFC4, CDK2
Column: 401_2024_2719_MOESM2_ESM.xlsx-Supplementary_table_5-Unnamed_13

Genes (201): KRTAP19-1, DACT2, RENBP, FKBP11, PDE11A, MYO5A, RIPOR2, ABCG5, OR5J2, PAG1, CCL28, AHCYL2, NSG1, FAH, CDH1, APOC4, SLX9, SLC18B1, SLC30A2, SLC7A5, IRX6, IRF4, DHRS2, KIF6, LGSN, GJB1, SERPINF1, OSTM1, HOGA1, MAT1A, CNDP1, TFAP2A, B3GLCT, SDCBP, PKLR, MITF, NANOS1, C1orf116, CAPN3, BFSP2, CUBN, GCNT2, FBXO7, SCARB1, MLPH, IL12RB2, GAPDHS, PRSS33, MFSD12, CABLES1, DNAJA4, LGI3, PIR, ATP10A, KIF17, PSG4, MINAR1, CXorf65, HACD1, CTSE, MYO1D, TIMM50, FXYD3, TRIM2, ENTREP1, TTC39A, PLEKHH1, MLANA, TTYH2, BTN2A2, TYW2, NUDT8, HSPB2, LNX2, SPSB1, HSPA2, INPP4B, DAAM2, ROPN1B, FCRL1, CHCHD6, CHADL, CLTRN, TSPAN10, LZTS1, PRSS21, SLC25A4, DNASE2B, SSUH2, STX3, ATP6V0A4, DERA, GALNT3, BCAN, PRAME, CA14, TTN, TEKTIP1, PLA1A, TRIM51, SLC19A2, TBC1D7, ANXA3, C3orf85, ADCY1, OR7C1, TTR, PLEKHA5, CLCN5, FMN1, GPRC5B, ATAD3B, EDNRB, ZNF280A, TMEM117, AIF1L, ROPN1, CLCN7, LYPD8, WDR81, RRAGD, GMPR, CLYBL, SLC45A2, TFF2, C11orf96, MCOLN3, AFF3, VAT1, GSTP1, PSG9, CARMIL1, KCNN2, PLXNC1, MOK, STAT5A, ACCSL, LYST, CST2, UBL3, SPATS1, CLDN14, IGSF8, PPARGC1A, RNF43, BAIAP2L2, QPRT, DNAJB7, TRPM1, ENTHD1, TKTL1, SNCA, RASSF3, PRDM7, FCN3, UGT2B7, SOHLH2, IL36RN, HTN1, SMCO3, ISM1, LHFPL1, FAM174B, TM7SF3, BMX, TNFRSF14, CST5, ANXA13, PFKFB2, SGCD, DUSP10, QPCT, ABCB5, PARVB, MET, DNAJC1, ABCC2, CDK2, RAB27A, ASAH1, OR9G1, CA5B, HES6, CDK15, OCA2, PMEL, ESRP1, MYO10, CYP27A1, KREMEN2, STRIP2, OC90, SAMM50, HPS4, APOC2, DCT, PSMA8, DCDC2, SFTPC, GATA4, RAB38
Column: 401_2024_2719_MOESM2_ESM.xlsx-Supplementary_table_5-Unnamed_14

Genes (149): KRT81, NEGR1, CARHSP1, TMEM108, SULT1E1, PDZD4, FLNC, ARHGEF19, BMERB1, COL20A1, GLI2, PLCB1, KLF4, LYPD6, CCN2, GPT2, SYTL5, C3orf52, EPHB4, SLITRK6, IL6, S100A2, EMID1, LOXL3, PTPRF, SPEG, EHD3, HOXB9, TMEM158, PRICKLE2, SACK1D, ADGRB1, COL5A3, PPM1J, CDR2L, PLEKHH3, DENND2A, SEMA3D, DACT3, SOX11, SERINC2, AGMO, CDC20, EDN3, CUEDC1, HOMER3, PTX3, COL9A3, FLRT3, PALM, DDAH1, TMEM200C, EPHA2, E2F2, PLK1, F2RL2, FBLN2, FIBCD1, PDLIM2, OSR2, B3GALT2, CORO2A, TUBB2B, SLIT2, AJUBA, SLC12A8, RRM2, MMP15, CNTN6, SORCS2, FZD2, CDH24, TNFAIP2, NACAD, MEOX2, G0S2, SLC2A4RG, GP1BB, SERTAD4, OAF, GDNF, LOX, RND3, CYP27C1, KCNG1, C12orf75, TGFA, CDT1, IQGAP3, IER3, GLRB, MMP3, KCNN2, FAM171A2, EML1, PPP1R18, EPHB3, PRR16, MMP2, UHRF1, TRAM2, PHLDB2, MAPK8IP1, TSPAN13, ADGRB2, SLC18A1, DLX1, ADAMTS7, KIF18B, MSRB3, LOXL2, SLC29A4, CLCF1, TMEM179, SAPCD2, TIMP4, MYBL2, CTXN1, PALM2AKAP2, IL11, CLDN4, NGFR, FSCN1, CNIH2, INAVA, ARC, COL12A1, SLC35F1, SLC45A3, CDCA5, BRSK1, CDC42EP2, CRABP2, CCN1, SEMA6C, ITGB5, KCNN4, GPC3, B4GALNT1, DLX2, FSD1, ALPK2, LMO7, SV2A, KLF5, LRRC15, COL1A2, SLC35E4, MSLN
Column: 401_2024_2719_MOESM2_ESM.xlsx-Supplementary_table_5-Unnamed_15

Genes (125): CCL26, CTNNB1, IGFBP5, CD9, PLAUR, SELPLG, CSF2RB, ANG, C3, CCL4, SCAMP4, IL10, IL6ST, CCL3, CXCR2, IL2, IGFBP7, MIF, MMP14, IGFBP4, MMP2, VEGFC, IL15, VGF, NAP1L4, ITGA2, PTGER2, TNFRSF1B, CXCL2, ETS2, GMFG, PTGES, CCL5, IGFBP2, EGFR, CXCL16, IL7, ANGPTL4, ICAM1, PTBP1, BMP2, IL6, IGFBP6, TUBGCP2, TNF, CXCL12, IQGAP2, CXCL10, CCL2, TNFRSF10C, MMP1, PLAT, PIGF, TNFRSF11B, SERPINB4, EREG, WNT16, SEMA3F, CXCL3, SERPINE2, PLAU, JUN, IL1A, PGF, CCL1, NRG1, PECAM1, ACVR1B, SERPINE1, CCL16, BMP6, CSF2, EGF, CCL13, GDF15, CXCL1, IL13, MMP13, CCL8, LCP1, ITPKA, DKK1, IGFBP3, RPS6KA5, WNT2, IGFBP1, CXCL8, TIMP2, SPP1, PAPPA, CST4, FGF1, BEX3, SPX, ESM1, IGF1, IL32, EDN1, GEM, CD55, HMGB1, MMP10, CCL3L1, ANGPT1, IL1B, CCL24, CTSB, MMP12, FGF7, ICAM3, HGF, AXL, IL18, INHA, CCL7, CCL20, TNFRSF1A, MMP3, KITLG, CSF1, AREG, FAS, FGF2, VEGFA, MMP9
Column: 401_2024_2719_MOESM2_ESM.xlsx-Supplementary_table_5-Unnamed_16

Genes (33): PIK3CA, STAT3, HRAS, PAK1, PTK2B, JUN, RASA1, ELK1, ITGB1, HGF, GAB1, RAP1B, PIK3R1, MAP2K2, MET, ACTA1, RAF1, MAP4K1, RAPGEF1, MAP2K1, CRKL, RAP1A, FOS, MAPK8, DOCK1, SOS1, PTEN, PTPN11, MAPK3, CRK, MAPK1, PIK3CG, GRB2
Column: 401_2024_2719_MOESM2_ESM.xlsx-Supplementary_table_5-Unnamed_17

Genes (92): CLMP, FSD1, SLC16A2, SLC45A1, CLU, ABI2, PSD2, IL11, INHBB, VIT, CXCL14, PCNX2, AQP3, RAET1G, AARD, LOXL3, DLG4, EFHC2, SFXN5, KIF16B, AQP1, SLC6A6, DLG3, FAM20A, ELOVL4, TGM2, ANO1, KCNA4, ITGB5, LCT, TOX2, IGFBP3, PALM2AKAP2, NDRG4, FNDC4, SYN1, MAP1B, MYCBPAP, BMERB1, NHSL2, SERPINE1, STEAP2, GAP43, GGN, ST8SIA5, COL1A2, IL15, AXL, NNMT, GLIS3, MEDAG, C3orf80, PTPRN, PODXL, CHST7, NOS2, BMPER, TNFRSF25, VSIR, INPP5J, MEGF11, SNRPB2, EGR1, SMAD5, CLDN2, KCTD17, APLP1, GRIA2, KALRN, TXNDC15, CLIP3, FAM168A, DOCK4, STC1, PRKAR2B, TRIM14, B4GALNT1, NGFR, KCNG1, RTL5, CAMK2N1, TREM1, ANO4, NTM, FN1, PLEKHG5, MRC2, RASL12, THBS1, H2BC18, ZNF287, JAKMIP2
Column: 401_2024_2719_MOESM2_ESM.xlsx-Supplementary_table_5-Unnamed_18

Genes (88): MARK1, NT5E, TGFB1, GRB10, MCL1, FBN1, PTN, SCARA3, CYP1B1, EPDR1, PTPRS, BIRC3, AHR, SFRP2, NDN, SETD6, MTAP, AK5, AQP5, PCDHB7, TRIM44, ALDH3A1, AFP, POP5, CRIP2, PTPRF, CPEB1, MAB21L1, SEC61B, SALL1, TWIST2, FZD1, VLDLR, RNF103, TFPI, PIK3R1, APOL6, ICA1, CDA, PMAIP1, CDH11, GPC1, NUP58, PRRG2, DDIT4L, PCOLCE2, THBS2, IL6, CEBPD, GPM6B, TGM2, BST1, MGST2, CDYL, CEBPB, ULK1, TMEM98, NFIX, CLEC14A, CCND1, IGFBP7, KCTD18, SNX10, CEBPA, BCL2L1, MTSS1, ADM, SIPA1L2, VNN1, GPRASP3, SLURP1, RPL39L, SETDB1, MYCN, BCAR3, KCNN4, CNP, MGP, FZD2, UPP1, MSLN, BIRC5, EBF1, BCL2, SLIT3, OPTN, NTN1, HS6ST2
Column: 401_2024_2719_MOESM2_ESM.xlsx-Supplementary_table_5-Unnamed_19

Genes (23): NUP160, NNMT, MCL1, FN1, TNC, ITGB6, S100A9, MMP3, THBS1, PCDH7, CDK17, TP63, COPA, CCND2, DDX3X, NUP188, CLIC4, DHX9, CHP1, G3BP2, SRSF6, CDV3, TWF1
Column: 401_2024_2719_MOESM2_ESM.xlsx-Supplementary_table_5-Unnamed_20

Genes (48): CEBPD, C3, ADM, NPC1, ICAM1, AKAP12, STAT3, PLA2G6, UGCG, SOD2, HEG1, AGT, FLNB, IGFBP1, CCL2, STAT2, JUN, EFNA1, SERPINB3, BCL3, FGB, TEAD4, ZFP36, TRIB1, SLC2A3, SAMD4A, DUSP5, BCL6, FOSL1, EFNB2, PFKFB3, PLPP3, THBS1, ATF3, GFPT2, SLC2A14, LDLR, LBP, FGG, SLC4A7, CTSB, PLIN3, ABCA1, FGA, PALM2AKAP2, KLF11, FEM1C, SOCS3
Column: 401_2024_2719_MOESM2_ESM.xlsx-Supplementary_table_5-Unnamed_21

Genes (200): DCN, FAM162A, HEXA, GALK1, MAFF, SDC4, GCK, SIAH2, CSRP2, SERPINE1, STC1, KLF7, HDLBP, GAPDH, GAPDHS, CA12, UGP2, ANGPTL4, PGM1, STBD1, SDC3, FOS, KDELR3, PGK1, PGM2, CHST2, TPI1, SLC6A6, IRS2, LXN, PPARGC1A, DDIT3, MT1E, BRS3, P4HA1, PIM1, JUN, NOCT, PLAUR, STC2, ANKZF1, IGFBP3, PKLR, KDM3A, TGFB3, XPNPEP1, PLAC8, PGF, ZNF292, CITED2, CXCR4, F3, PRDX5, MIF, B4GALNT2, SLC25A1, TPD52, FOSL2, ZFP36, NEDD4L, PRKCA, SULT2B1, SLC2A1, PFKP, CAVIN3, MYH9, PFKFB3, GPC4, NR3C1, BTG1, CAV1, KIF5A, HS3ST1, GLRX, MAP3K1, MT2A, S100A4, SDC2, TPST2, TPBG, RORA, PYGM, TKTL1, ALDOA, ERRFI1, CDKN1C, DDIT4, ALDOB, ADM, TNFAIP3, PDK1, GCNT2, PPP1R3C, TIPARP, PHKG1, RBPJ, HSPA5, HAS1, LOX, DTNA, KLHL24, EDN2, AKAP12, CAVIN1, EGFR, HMOX1, TES, CHST3, CCNG2, VEGFA, GBE1, AK4, DPYSL4, ATF3, LARGE1, PGAM2, CCN2, PLIN2, PAM, EFNA1, DUSP1, INHA, GRHPR, PPFIA4, BGN, B3GALT6, SLC2A5, ADORA2B, EXT1, ANXA2, BNIP3L, HK2, TGM2, TGFBI, NDST2, SLC37A4, BHLHE40, AMPD3, SAP30, ALDOC, CDKN1B, JMJD6, CP, CDKN1A, HACL2, PKP1, RRAGD, IL6, SCARB1, SRPX, VLDLR, ISG20, ERO1A, HOXB9, IGFBP1, NDRG1, GPC3, ACKR3, FBP1, HK1, MXI1, IDS, PNRC1, GPI, ENO2, IER3, LDHC, COL5A1, PCK1, NFIL3, CCN5, ENO1, KLF6, LALBA, CASP6, GAA, PDK3, ETS1, ATP7A, SELENBP1, VHL, ENO3, TMEM45A, PFKL, NAGK, EFNA3, SLC2A3, NCAN, GYS1, BCAN, LDHA, PPP1R15A, PDGFB, NDST1, GPC1, WSB1, BCL2, P4HA2, FOXO3, CCN1
Column: 401_2024_2719_MOESM2_ESM.xlsx-Supplementary_table_5-Unnamed_22

Genes (200): ATP5MC2, MRPL11, ATP5MC1, ATP5F1A, PHYH, COX17, MRPS15, SLC25A20, SDHB, ACAA2, IDH3B, COX7C, ALDH6A1, ATP6V1F, UQCR10, MRPS22, SLC25A11, TIMM10, PDP1, ATP5PB, FDX1, COX6B1, GRPEL1, CYB5A, COX6C, CYB5R3, UQCRC1, AIFM1, BAX, ATP5PO, RHOT1, ATP6V1G1, ATP6V0B, PDK4, FXN, ATP1B1, NDUFB4, HCCS, NDUFA9, ABCB7, ATP6V1D, TCIRG1, HSD17B10, NDUFS4, NDUFB2, NDUFA8, ACAT1, ALAS1, MRPS30, POLR2F, NNT, ATP5PF, COX7B, TIMM50, IMMT, OXA1L, ATP5F1B, ATP6AP1, ATP6V0C, UQCR11, COX7A2L, NDUFC2, ATP6V0E1, ECI1, NDUFS2, ATP6V1H, COX5A, MRPL15, RHOT2, NDUFB7, DLD, NDUFC1, DECR1, NDUFB3, UQCRQ, NDUFAB1, MRPS11, NDUFA6, COX15, MTX2, VDAC2, GOT2, SLC25A3, IDH2, PDHA1, NDUFA3, ATP5MF, LDHA, NDUFA1, ISCA1, OPA1, MAOB, VDAC1, MDH2, NDUFB6, SLC25A6, NDUFA2, UQCRH, TIMM17A, COX6A1, HADHB, UQCRB, GPI, ATP5F1C, PDHB, TIMM9, MGST3, TIMM13, MDH1, VDAC3, NQO2, TIMM8B, COX10, COX8A, SDHC, OAT, NDUFB1, UQCRC2, COX11, ECH1, GLUD1, NDUFA5, MRPL35, ETFDH, NDUFS7, ATP5F1D, SUCLG1, HSPA9, ACO2, CASP7, MRPS12, NDUFA7, ATP6V1C1, GPX4, NDUFS1, CS, SLC25A12, FH, ACAA1, ATP5MG, SURF1, RETSAT, MFN2, POR, NDUFS3, MTRF1, LRPPRC, ATP5PD, TOMM70, SUCLA2, MTRR, IDH3A, TOMM22, COX4I1, SLC25A5, SLC25A4, DLAT, SUPV3L1, COX7A2, NDUFV1, SDHA, CYC1, UQCRFS1, ATP5MC3, ACADSB, CYCS, ATP5F1E, NDUFB5, PDHX, ACADM, NDUFS6, NDUFB8, NDUFV2, LDHB, DLST, ETFA, NDUFS8, HTRA2, BCKDHA, COX5B, PRDX3, IDH1, AFG3L2, HADHA, ETFB, MPC1, PHB2, PMPCA, BDH2, OGDH, SDHD, MRPL34, COXFA4, ATP6V1E1, IDH3G, CPT1A, ATP5ME, ECHS1, ISCU, ACADVL
Column: 401_2024_2719_MOESM2_ESM.xlsx-Supplementary_table_5-Unnamed_23

Genes (100): GADD45A, TBC1D8, TYMP, RIN1, GBE1, HAPLN3, AIM2, CXCL8, S100A16, CD52, PPFIBP1, STRA6, COL6A1, TMSB10, RAB36, MAP1B, SEC14L2, PEA15, SLC16A3, TMEM45A, MT2A, HPCAL1, SERPINE1, TRIML2, CNRIP1, CDKN1A, JMJD6, GLRX, ENO2, PFKFB4, CD82, GNB2, TNFRSF12A, AXL, TREM1, SDC4, HRNR, GPC1, S100A10, SPATA13, CHI3L1, FSTL3, PHLDA2, TIMP1, DRAP1, PMAIP1, GMNN, MTHFD2, TMT1B, TENT5A, FGFRL1, CD109, UTS2, TRIM47, RHOC, LCN2, P4HA2, LOXL2, CARD19, CIB1, TCN1, DDR1, ZYX, IGFBP3, ERO1A, UPP1, S100A4, SESN2, PPL, SLC2A1, UBE2J1, FOSL1, PDXK, BRIP1, SLC16A6, ANGPTL4, SPHK1, NNMT, NGFR, PLEC, SOD2, FN1, ARHGEF2, ESYT2, SLC22A4, TUT7, CITED1, NECTIN2, GLRX2, DBNDD2, CTNNA1, UBE2C, SH3BGRL3, COL6A2, CFB, SLC25A37, IL18BP, LTBP2, CADM1, PLAUR
Column: 401_2024_2719_MOESM2_ESM.xlsx-Supplementary_table_5-Unnamed_24

Genes (100): GYG2, PTPRZ1, PLP1, RDH11, MTMR2, ABCB5, PLK2, CDK2, ROPN1, HPGD, MLANA, CNDP2, PIGY, IGSF8, TNFRSF14, GRN, PIGS, HACD3, FDFT1, GLMP, CHL1, SORT1, TMEM98, LZTS1, SLC25A5, ADSL, S100B, APOE, CELF2, MYC, GPNMB, MAGED1, ERGIC3, CPNE3, ERBB3, IGSF11, KLF6, SCAMP3, MLPH, PON2, CAPN3, MYO10, TFAP2A, GPR143, STX7, SLC45A2, ELOVL2, ETV5, ASAH1, SIRPA, TYR, SLC18A1, SLC19A1, SLC19A2, TM7SF3, WDR91, FOSB, CTSA, TOB1, TBC1D7, SLC7A5, SLC35B4, CTSK, PMEL, VPS35L, QPCT, RAP2B, IRF4, ACSL3, CD99, ARPC1B, BNC2, CDH1, SNCA, GNPTAB, CYP27A1, EIF3E, OSTM1, HPS5, EXOSC4, LOXL4, STAM, RELL1, PDE10A, LIMA1, DNAJA4, JUN, DOCK10, RAB38, SDCBP, HMCN1, SLC24A5, AKR7A2, MITF, SGK3, ATP6V1B2, C21orf91, SUSD5, PIR, ALDH7A1
Column: 401_2024_2719_MOESM2_ESM.xlsx-Supplementary_table_5-Unnamed_25

Paper: PMC10973076 (part 1 of 6)
